Source: Rummagene, which extracts columns of genes from supplementary tables. Genes are given as human symbols even where the study used another organism, and not in the table's order.

Genes (10): CNTNAP2, EN2, FMR1, GABRB3, MECP2, MET, NRXN1, PTEN, SHANK3, SLC6A4
Column: amiajnl-2012-001563.nxml--Symbol
Caption: (contactin- associated protein-like 2) is the highest score gene with more recent, high-profile publications. **Table 4**  Top 10 candidate genes, ordered by collective article score for each geneCNTNAP2FMR1SHANK3METSLC6A4GABRB3MECP2PTENNRXN1EN2

Paper: PMC3994846
